Paper: PMC1934367
Gene lists read by software from the paper's tables and supplementary files (Rummagene). Names were converted to human gene symbols, whatever the organism studied; row order is not kept.

Column: 1471-2164-8-208.nxml--Gene_name
Caption: was diluted 20-fold with nuclease-free water and a reference chicken cDNA-sample was diluted 2-, **5**  Taq-man qPCR-assay detailsWDR5PTK1TGOLN2WIF1GAPDHEDIL3CDCA8LIMS1NCE2NDUFA7
Genes (10): CDCA8 EDIL3 GAPDH LIMS1 MAP3K11 NDUFA7 TGOLN2 UBE2F WDR5 WIF1
